Source: Rummagene, which extracts columns of genes from supplementary tables. Genes are given as human symbols even where the study used another organism, and not in the table's order.

Genes (472): AAK1 AASDHPPT AASS ACSS3 ACTR2 ADAM22 ADNP AFF2 AFG2A AHCTF1 AKAP6 ALG10 ALG10B ALG2 ALOX12 ALPK1 AP1S2 AP3M2 APH1B ARF3 ARFGEF2 ARHGEF33 ARHGEF38 ARID1A ARID2 ARK2N ARRDC3 ASF1A ATCAY ATG10 ATOH8 ATP2B2 AVL9 B2M BACH2 BDH2 BMP8B BOD1 BSDC1 BTG1 C3orf62 C5 CAB39 CABP4 CALU CCDC126 CCDC43 CCDC68 CCDC85A CCNT2 CCR10 CD84 CDC27 CEBPB CEP120 CEP135 CERS2 CFAP91 CGGBP1 CGRRF1 CHML CHST11 CHST15 CHURC1 CLASP2 COA8 COBLL1 COCH COL1A1 COL4A1 CPEB2 CPSF6 CPSF7 CRCP CRISPLD1 CSGALNACT2 CSNK1A1 CSNK1G1 CSRNP3 CTNNA3 CXADR CYBRD1 CYP20A1 CYP26B1 DACH2 DAG1 DBN1 DBT DCLK3 DCTD DCTN5 DCUN1D5 DDHD1 DDX5 DDX51 DERL1 DGKE DHODH DHRS7 DIDO1 DIP2C DIS3 DIXDC1 DNAJC15 DNAJC28 DOCK5 DOCK7 DSTYK DYRK4 DZIP3 EDNRB EGLN1 EIF1AY EIF4G2 ELAVL3 ELK3 ELP5 ENTPD1 EPB41L4A ERAP1 ERC2 ERP44 EVPL F7 FADS1 FAM111B FAM169A FANCA FAR2 FAS FBXL4 FBXO30 FBXO42 FDX1 FGD4 FHIP2A FKBP14 FKBP5 FNDC9 FOXK1 FRMD4B FUT8 GAB1 GCNT1 GFPT1 GK5 GNE GOLT1B GPRIN3 GREM2 GRIA2 GRID2 GRM3 GTF2A1 GTF3C4 HAUS2 HCN1 HELZ HEPH HEXA HEY1 HIPK3 HLF HMGA2 HMGCS1 HMGN3 HOXA1 ICA1L IFIT5 IGF2R IGSF5 IKZF5 INSC INTS6 IPPK IRF2BP2 ISY1-RAB43 ITGAL IYD JAG1 JAKMIP2 KAT6A KCMF1 KCNH4 KCNH8 KCNJ11 KCNJ6 KCNN3 KCNS3 KDELR2 KDM4A KDM5A KIF3A KIF3B KLHL1 KLRG1 KPNA1 KPNA3 LAPTM4B LCTL LDLR LGALS8 LIAT1 LIN7A LMLN LPP LRAT LRATD2 LRGUK LRP12 LRP8 LRRC4B LUZP2 LYRM2 LZIC MAGEA10 MAN1A2 MAP3K15 MAP3K2 MAP3K7 MAP3K7CL MAP4 MAPDA MAPK6 MAPT MARCHF1 MBNL3 MCPH1 MCUR1 MDFIC MDM4 MED20 MFHAS1 MFSD1 MFSD6 MIPOL1 MLLT10 MMD MRFAP1 MRPS11 MSL2 MTHFD1L MTMR1 MTMR10 MYH10 MYH15 NAMPT NAP1L1 NAT9 NAV3 NCBP1 NECAB1 NET1 NFAT5 NFIA NFKB1 NID1 NIPAL1 NKAIN3 NKAIN4 NME7 NME9 NPY5R NR1D2 NRSN1 NSUN5 ONECUT2 OPA3 OPRK1 OSBPL3 OXTR PAPOLA PAPPA2 PCDH7 PCED1B PCGF3 PCSK5 PDCD6 PDE10A PDGFA PDGFC PDK1 PEG10 PGAP2 PGS1 PICALM PIGK PIK3CB PIR PLEKHA5 PMPCB PNPLA4 POLH PPCDC PPIF PPM1E PPM1L PRDX3 PRKX PRLR PRPF4 PRPF40B PRPSAP1 PRRC2C PSMD8 PTAR1 PTBP2 PTEN PTGES3 RAB11FIP2 RAB15 RAB3C RAB43 RAB8B RABGAP1 RABIF RALA RANBP9 RAPH1 RASA3 RASSF8 RBM41 RBM46 RCN2 RIMKLB RIMS1 RMND5A RNF220 RORA RPS6KA2 RPS6KC1 RSL1D1 RSPO2 RUMY1 RUMY2 RUMY3 RUMY4 RUNX1 SACS SAMD12 SASH1 SBNO1 SCAF8 SCML4 SCN3A SCN9A SCP2 SEPTIN8 SERTAD2 SETBP1 SETX SGIP1 SGK1 SH3RF3 SHANK2 SHCBP1 SHPRH SLC12A6 SLC22A3 SLC23A2 SLC24A1 SLC24A2 SLC25A53 SLC39A9 SLC44A1 SLC7A1 SLC7A6OS SLC8A1 SLC9A4 SLC9A7 SMAD4 SMG1 SMG8 SNTG1 SNX31 SOAT1 SOX5 SP3 SRGAP3 SRSF10 SRSF2 SRSF3 SSH2 SSX2IP ST8SIA4 STAC STAR STARD4 STAT3 STOX2 SUPT6H SURF6 SYT4 TAFA2 TARDBP TBCA TDP1 TECRL TERF1 TFB1M THUMPD3 TIMM50 TLE4 TM9SF3 TMEM106A TMEM106C TMEM165 TMEM185A TMEM245 TMEM74 TMEM87A TMLHE TMOD2 TMTC1 TNFSF14 TNPO1 TNRC6B TOR1AIP1 TRAPPC3 TRIM56 TRIM7 TRIM71 TSNAX TSPAN5 TSPO TSPYL5 TTC13 TTC14 TTPA TTPAL TUSC3 UBE2K UCN2 UGT8 ULBP1 ULBP3 UNC80 USP9X VLDLR VPS13A VPS53 VSTM4 VWC2 WBP4 WDHD1 XDH ZBED4 ZDHHC17 ZEB2 ZFHX3 ZFHX4 ZFP14 ZFP82 ZFX ZNF195 ZNF197 ZNF208 ZNF268 ZNF318 ZNF366 ZNF430 ZNF441 ZNF480 ZNF506 ZNF514 ZNF568 ZNF569 ZNF585A ZNF587 ZNF644 ZNF737 ZNF772
Column: supp_gr.276898.122_Supplemental_Tables_S1_to_S35.xlsx-Supplemental_Table_S32-ensembl_gene_id
Caption: Supplemental Material

Genes (164): ABHD2 ACTR3 ADCYAP1R1 ADIPOR2 AMPD3 ARHGAP35 ARHGAP9 ARHGEF15 ARL2BP ASCC2 ATOH8 ATRN BAZ2A BNC2 CAMK2A CDC42BPA CDX1 CELF3 CEP85 CES4A CHD9 CKS1B COPS7B CRTAP CSNK2A1 CTDNEP1 DAG1 DCAF7 DHCR24 DNAJC5G DPYSL3 DVL3 EFNA1 EMC10 ETNK1 ETNK2 FAM124A FAM53C FBXL17 FKBP4 FOXL1 FRMD5 FRMPD3 GAB2 GABRB3 GLIS3 GPR3 GSK3A H6PD HIF3A IGF2BP2 KDSR KLF13 LAMTOR1 LRP4 LRP8 LRRC7 LUZP1 LYPD6 MAP7D1 MAPK8IP3 MAX MBD6 MCTP1 MEF2D MEOX1 MGAT5B MGST3 MIDEAS MIER2 MLLT3 MMP14 MPZ MRPS27 MSI2 MXD1 NELFE NMNAT2 NSUN5 OGFOD2 OGT ONECUT2 OSBPL10 OXSR1 PACS1 PAK1 PANK3 PAPLN PARP11 PDE3A PDE7A PDPR PHAF1 PHF21A PLCD3 PLEC PLEKHM3 PLXNA4 POLR1G PPAN-P2RY11 PPARGC1A PTMS RAB6B RAB8B RC3H1 RMND5B RNF24 RWDD2B SACK1B SDC3 SECISBP2 SEMA4D SEMA4G SGPL1 SGSM2 SLC16A2 SLC23A2 SLC25A53 SLC36A1 SLC38A12 SLC48A1 SMG1 SNPH SOX5 SRRM4 SSH3 ST3GAL1 STX5 SUMF2 SYT11 SZT2 TAOK1 TDRKH TEX261 TFRC TIMM13 TMEM120B TMEM151B TMEM181 TOM1L2 TP53INP2 TPD52L2 TRIM66 TRIM8 TSTD2 TTC28 TUB UBE2I UNC45A UPF2 USP47 VPS26A VTA1 WDTC1 WNK3 YTHDC1 YWHAB YWHAG ZBTB39 ZCCHC14 ZDHHC5 ZNF384 ZNF512B ZSWIM6
Column: supp_gr.276898.122_Supplemental_Tables_S1_to_S35.xlsx-Supplemental_Table_S33-GS; supp_gr.276898.122_Supplemental_Tables_S1_to_S35.xlsx-Supplemental_Table_S33-ensembl_gene_id
Caption: Supplemental Material

Genes (969): AAK1 ABCA13 ABCA5 ABCB8 ABCF1 ABCF2 ABHD12 ABHD15 ABI3 ABLIM1 ABR ACAD8 ACAN ACOT7 ACP2 ACTN1 ACTN2 ADAM17 ADAM23 ADAMTS10 ADAMTS15 ADAMTS18 ADAMTSL1 ADCK2 ADCY6 ADCYAP1R1 ADIPOQ ADNP ADPRH AFAP1 AGAP1 AGO1 AGT ALDH18A1 ALDH1A2 ALPK1 ALPK3 AMOTL1 AMZ1 ANK1 ANKFY1 ANKRD23 ANKRD42 ANKRD6 AOC3 APLNR APOBEC2 APOL6 APOOL APRT AQP11 ARC ARHGEF15 ARHGEF7 ARID4B ARK2C ARL3 ARMCX4 ASAP3 ASB6 ASH1L ASIC1 ATCAY ATG16L1 ATG7 ATP1A4 ATP1B2 ATP1B3 ATP2A3 ATXN2L ATXN7 ATXN7L1 BAMBI BATF2 BCKDHB BCL2L11 BCL2L13 BCLAF1 BET1L BHLHE40 BMAL2 BMP4 BMPR2 BNC2 BRD2 BRPF1 BSDC1 BTBD7 BTG2 BTN2A1 C10orf105 C17orf67 C17orf75 C19orf67 C1QTNF1 C20orf96 C2orf68 C3orf52 C5orf15 C5orf24 CACNA1S CACNG2 CALCRL CALHM1 CALN1 CALU CAMK2A CAMK4 CAMSAP1 CAMSAP3 CAPN6 CARHSP1 CBX2 CCDC149 CCDC178 CCDC69 CCDC86 CD209 CD2BP2 CD44 CD59 CD8A CDAN1 CDC27 CDCA8 CDH4 CDHR1 CDK11B CDK5R1 CDR2 CDR2L CECR2 CEP164 CEP85L CERT1 CHD8 CHIC1 CHMP1B CHRDL1 CHRNA2 CHRNA4 CHRNB2 CHST3 CIRBP CISH CLASP2 CLDN18 CLDN3 CLMN CLN8 CLPTM1L CLVS2 CMKLR1 CMTM7 CMTR1 CNBP CNDP2 CNGB1 CNIH3 CNNM3 CNOT7 CNR1 CNTN2 COG8 COMMD3 COPS2 CORO2A COX15 CPD CPEB3 CPPED1 CREB1 CRIM1 CRLS1 CRTAP CRTC1 CRTC3 CSF1 CSPG4 CSRNP2 CTDSPL CTTNBP2NL CUEDC1 CUL5 CXCL12 CYLD CYP21A2 CYTH2 DAB2IP DACT2 DAG1 DAGLA DCAF10 DCAF7 DCTN5 DCUN1D2 DCX DDHD1 DDI2 DDIT4 DDX42 DERL3 DGKI DGKQ DGUOK DHTKD1 DIRAS1 DIS3 DIS3L2 DKK2 DNAAF9 DNAJA4 DNAJB2 DNAJB5 DNAJC27 DNMBP DOCK1 DOCK9 DOK5 DOLPP1 DUSP10 DUSP6 DYNC1I1 E2F2 EEIG1 EFCAB11 EFNB1 EFR3B EHMT2 EI24 EIF2AK2 EIF2AK3 EIF4E3 ELF4 ELFN2 ELOVL6 EMC3 EMP2 ENHO EPPIN EPS8 EPX ERAP1 ERRFI1 ESRRB ESYT1 EVX1 EXOC7 EXTL1 EYA3 FADS6 FAIM2 FAM107B FAM124B FAM133B FAM168A FAM174B FAM219A FAM227A FAM3B FAM50A FAM53A FAM53B FAM53C FAM81A FANCL FAXC FBF1 FBXL14 FBXL15 FBXL17 FBXL7 FBXO28 FBXO31 FBXO41 FBXO45 FBXW2 FBXW8 FCAR FCHSD1 FECH FEM1C FEZ2 FGF7 FLYWCH1 FMNL3 FNTA FOS FOSL1 FOXD4L3 FOXD4L5 FOXD4L6 FOXJ2 FOXP4 FRA10AC1 FUT9 FYCO1 GABARAP GABPB2 GADD45B GARIN1A GARRE1 GCC2 GCOM1 GDI2 GDPD5 GFI1B GIPR GJC2 GLE1 GLIS2 GLRX GLYCTK GMCL1 GNAL GNB5 GNG7 GNPNAT1 GOLGA6A GOLGA6C GOLGA6D GOLGA7B GPATCH4 GPER1 GPR156 GPR63 GPRASP2 GRIN2A GRIN3A GRM1 GSK3B GUCY1A2 HABP4 HDAC4 HDAC8 HDLBP HECTD4 HGS HIVEP3 HMGN1 HMGN2 HOOK3 HOXA1 HOXB5 HSD11B1L HTRA4 HUNK IBA57 IFFO2 IKBKG IL17RA IL21R ILF3 INO80D INTS9 IQCC IQSEC2 IREB2 IRF2BP2 IRF6 IRGQ ISY1-RAB43 ITGA10 ITGA11 ITGA8 ITIH5 ITPK1 ITPKB ITPRIP IZUMO4 JAKMIP3 JDP2 KATNIP KBTBD11 KCNB1 KCND1 KCNE4 KCNH1 KCNH5 KCNH8 KCNJ8 KCNJ9 KCNK10 KCNK17 KDM2A KIAA1755 KIF13B KIF18B KIF24 KLF12 KLF6 KLHDC10 KLHDC7A KLHL3 KLHL34 KLHL42 KLLN KLRG2 KY L3MBTL2 LAIR1 LARS2 LASP1 LAT LDLRAD2 LDLRAD4 LENG8 LGR4 LIMD2 LIMK1 LIMK2 LIN28A LIPG LLGL1 LMAN2L LMOD1 LRP8 LRPAP1 LRRK1 LRTOMT LY6H LY9 LYRM4 LZTR1 LZTS1 MAB21L3 MAG MAGIX MAP3K1 MAP3K2 MAP3K9 MAP4K5 MAPK12 MARK2 MARK4 MAST3 MAVS MBD1 MBNL1 MBNL3 MCRS1 MDGA2 MECP2 MED1 MED13 MED22 MEGF9 METTL1 MFN1 MFN2 MFSD2A MGAT5 MGRN1 MICAL2 MIEF1 MIER3 MISP MLEC MLLT6 MMGT1 MOB3C MOCS1 MPI MPZL1 MRC2 MRI1 MRPS27 MS4A7 MSANTD2 MSRB3 MSTO1 MTFP1 MTFR1L MTHFR MTMR3 MTR MX1 MYLK MYO10 MYOM3 MYSM1 N4BP2 N4BP3 NAGLU NANOS1 NCALD NCBP2 NCK1 NCS1 NDST1 NECAB1 NEDD9 NELFB NF2 NFAM1 NFASC NFATC2 NFATC3 NFE2L2 NFIA NGB NGDN NGFR NICN1 NIF3L1 NKIRAS2 NLGN3 NLN NMUR1 NOP16 NPHP3 NPR3 NR1H2 NRG1 NRG2 NTN1 NTN4 NTRK2 NTSR1 NUDCD3 NVL NXF1 NXPE3 OLFM1 OLFML2A OLIG2 ONECUT2 OPA3 OPHN1 ORAI2 OSTM1 OTUD1 OVOL1 OXNAD1 P2RY8 PA2G4 PACSIN1 PACSIN2 PAFAH1B1 PAFAH1B2 PALD1 PANK2 PARP8 PCDH12 PCDH20 PCDH7 PCMTD2 PCSK6 PCYT1B PDCL PDF PDK3 PDLIM4 PDPK1 PDXDC1 PDXK PEX11G PEX12 PEX26 PGAP3 PGBD5 PGM5 PGP PHACTR2 PHAF1 PHF13 PHF19 PHF2 PHF21A PHIP PHYHIP PI4K2A PIANP PIK3R1 PIK3R2 PIN4 PIP4K2B PITPNM3 PKIG PLA2G4C PLAGL2 PLCB1 PLCG2 PLD1 PLEKHA8 PLEKHF1 PLEKHG4B PLEKHG5 PLEKHM1 PLEKHM3 PLEKHO2 PLS1 PLXNA2 PMPCA PNMA3 PNP POFUT2 POGZ POLDIP3 POLM POLR2F POLR2M POM121 POMGNT1 PPIE PPIP5K2 PPM1M PPP1R16B PPP1R3B PPP1R9A PPP1R9B PPP3CB PPP3R1 PPP6R2 PRADC1 PREX1 PRKAA2 PRKX PRLR PRORP PROX1 PRPF40A PRR12 PRRG2 PRX PSD2 PSRC1 PTCD1 PTGIS PTPDC1 PTPRB PXMP4 QSOX2 RAB11FIP3 RAB15 RAB18 RAB21 RAB35 RAB3B RAB3IP RAB43 RABL3 RAD51 RALGPS2 RANBP10 RAP1GAP2 RAP2A RAPGEF1 RAPGEF2 RAPGEF6 RARA RASGEF1C RASGRP3 RASL12 RASSF2 RBFOX2 RBM12 RBM20 RBM41 RBMS1 RBPMS RCN2 REXO4 RFX3 RGMB RGPD5 RGPD6 RGPD8 RGS16 RHBDL3 RHCG RHEBL1 RHOA RICTOR RIMKLA RIT2 RMND5A RND2 RNF121 RNF157 RNF168 RNF169 RNF187 RNF19A RNF20 RNF213 RNF43 RNF44 RNMT ROM1 RPL34 RPL3L RPS19BP1 RPS24 RPTOR RREB1 RUNX3 RUSC2 RWDD2B S1PR3 SACK1H SACM1L SAMD12 SANBR SAPCD2 SCAMP5 SCFD2 SCNN1G SCRN2 SDK2 SEC22C SEC24C SEMA6A SEMA6C SEMA7A SENP2 SERTAD2 SESN1 SESN2 SEZ6 SFMBT1 SFT2D3 SFXN1 SGCD SH3TC2 SHB SHC3 SHISA6 SHOX SIN3A SIN3B SKA1 SKA3 SKIDA1 SLC12A5 SLC12A7 SLC1A4 SLC25A11 SLC25A25 SLC2A10 SLC35B1 SLC38A12 SLC39A10 SLC39A8 SLC45A4 SLC6A13 SLC6A16 SLC6A17 SLC8B1 SLCO2B1 SLIT3 SLK SLX4IP SMAD3 SMAGP SMARCC1 SMARCC2 SMARCD2 SMC1A SMCR8 SMG7 SMG8 SMOC2 SMPD1 SMU1 SMURF1 SMYD5 SNAP29 SNPH SNTA1 SNX20 SNX21 SNX27 SNX29 SNX6 SOCS3 SOHLH1 SORT1 SOX11 SOX21 SP8 SPATA2 SPECC1 SPEG SPPL2A SPPL3 SPRY3 SPTB SRC SRGAP2 SRMS SRPK2 SRRM3 SRSF1 SSBP3 ST3GAL2 ST8SIA2 STAC2 STAC3 STC2 STEAP2 STEAP4 STIP1 STK32B STK35 STK4 STMN2 STOX2 STPG1 STRIP2 STX12 SURF6 SUV39H1 SV2B SV2C SVOP SYNJ1 SYNRG SYT12 SZRD1 TAB2 TAB3 TAFA2 TANGO6 TBC1D14 TBC1D16 TBC1D22A TBC1D24 TBC1D2B TBPL2 TCF19 TEF TENM4 TET3 TEX19 TEX2 TFAP2A THRA TK2 TLN2 TM7SF3 TMBIM1 TMC6 TMEM120B TMEM123 TMEM164 TMEM170B TMEM178B TMEM183A TMEM200B TMEM219 TMEM220 TMEM222 TMEM259 TMEM86A TMPRSS4 TMTC2 TNIP1 TNS3 TOMM34 TOMM40L TOR1AIP2 TOR2A TPMT TRABD2B TRAF3 TRAFD1 TRDMT1 TREML2 TRIM25 TRIM44 TRIM62 TRIM66 TRMT5 TRPM7 TRPV3 TRUB2 TSC22D1 TSPAN17 TSPAN9 TSSK6 TTC7A TTPAL TUBA8 TWIST1 TXNL4B TYSND1 TYW5 UAP1 UBE2D3 UBL4A UBR7 UCK2 UFM1 UGCG UNC119 UNC13A URB2 URM1 USP12 USP22 USP30 USP37 USP46 UTP23 VAMP1 VAPB VAT1 VENTX VPS26A VPS37C VPS53 VRTN WDR27 WDR37 WDR82 WIPF1 WIPI2 WNT4 WNT7B WNT9B XAF1 XPO4 XPO5 XPO6 XRCC3 XRN2 YPEL1 ZBTB26 ZBTB4 ZBTB47 ZBTB7A ZBTB8A ZBTB8B ZC3H12B ZC3H18 ZC3H6 ZC3H7B ZC3HAV1 ZCCHC17 ZDHHC15 ZEB2 ZFAND3 ZFHX4 ZFP36 ZFYVE27 ZMYND11 ZNF189 ZNF276 ZNF280B ZNF324B ZNF395 ZNF423 ZNF483 ZNF490 ZNF497 ZNF512 ZNF514 ZNF587 ZNF609 ZNF623 ZNF653 ZNF71 ZNF710 ZNF736 ZNF747 ZNF780A ZNF782 ZNF865
Column: supp_gr.276898.122_Supplemental_Tables_S1_to_S35.xlsx-Supplemental_Table_S34-GS
Caption: Supplemental Material

Genes (968): AAK1 ABCA13 ABCA5 ABCB8 ABCF1 ABCF2 ABHD12 ABHD15 ABI3 ABLIM1 ABR ACAD8 ACAN ACOT7 ACP2 ACTN1 ACTN2 ADAM17 ADAM23 ADAMTS10 ADAMTS15 ADAMTS18 ADAMTSL1 ADCK2 ADCY6 ADCYAP1R1 ADIPOQ ADNP ADPRH AFAP1 AGAP1 AGO1 AGT ALDH18A1 ALDH1A2 ALPK1 ALPK3 AMOTL1 AMZ1 ANK1 ANKFY1 ANKRD23 ANKRD42 ANKRD6 AOC3 APLNR APOBEC2 APOL6 APOOL APRT AQP11 ARC ARHGEF15 ARHGEF7 ARID4B ARK2C ARL3 ARMCX4 ASAP3 ASB6 ASH1L ASIC1 ATCAY ATG16L1 ATG7 ATP1A4 ATP1B2 ATP1B3 ATP2A3 ATXN2L ATXN7 ATXN7L1 BAMBI BATF2 BCKDHB BCL2L11 BCL2L13 BCLAF1 BET1L BHLHE40 BMAL2 BMP4 BMPR2 BNC2 BRD2 BRPF1 BSDC1 BTBD7 BTG2 BTN2A1 C10orf105 C17orf67 C17orf75 C19orf67 C1QTNF1 C20orf96 C2orf68 C3orf52 C5orf15 C5orf24 CACNA1S CACNG2 CALCRL CALHM1 CALN1 CALU CAMK2A CAMK4 CAMSAP1 CAMSAP3 CAPN6 CARHSP1 CBX2 CCDC149 CCDC178 CCDC69 CCDC86 CD209 CD2BP2 CD44 CD59 CD8A CDAN1 CDC27 CDCA8 CDH4 CDHR1 CDK11B CDK5R1 CDR2 CDR2L CECR2 CEP164 CEP85L CERT1 CHD8 CHIC1 CHMP1B CHRDL1 CHRNA2 CHRNA4 CHRNB2 CHST3 CIRBP CISH CLASP2 CLDN18 CLDN3 CLMN CLN8 CLPTM1L CLVS2 CMKLR1 CMTM7 CMTR1 CNBP CNDP2 CNGB1 CNIH3 CNNM3 CNOT7 CNR1 CNTN2 COG8 COMMD3 COPS2 CORO2A COX15 CPD CPEB3 CPPED1 CREB1 CRIM1 CRLS1 CRTAP CRTC1 CRTC3 CSF1 CSPG4 CSRNP2 CTDSPL CTTNBP2NL CUEDC1 CUL5 CXCL12 CYLD CYTH2 DAB2IP DACT2 DAG1 DAGLA DCAF10 DCAF7 DCTN5 DCUN1D2 DCX DDHD1 DDI2 DDIT4 DDX42 DERL3 DGKI DGKQ DGUOK DHTKD1 DIRAS1 DIS3 DIS3L2 DKK2 DNAAF9 DNAJA4 DNAJB2 DNAJB5 DNAJC27 DNMBP DOCK1 DOCK9 DOK5 DOLPP1 DUSP10 DUSP6 DYNC1I1 E2F2 EEIG1 EFCAB11 EFNB1 EFR3B EHMT2 EI24 EIF2AK2 EIF2AK3 EIF4E3 ELF4 ELFN2 ELOVL6 EMC3 EMP2 ENHO EPPIN EPS8 EPX ERAP1 ERRFI1 ESRRB ESYT1 EVX1 EXOC7 EXTL1 EYA3 FADS6 FAIM2 FAM107B FAM124B FAM133B FAM168A FAM174B FAM219A FAM227A FAM3B FAM50A FAM53A FAM53B FAM53C FAM81A FANCL FAXC FBF1 FBXL14 FBXL15 FBXL17 FBXL7 FBXO28 FBXO31 FBXO41 FBXO45 FBXW2 FBXW8 FCHSD1 FECH FEM1C FEZ2 FGF7 FLYWCH1 FMNL3 FNTA FOS FOSL1 FOXD4L3 FOXD4L5 FOXD4L6 FOXJ2 FOXP4 FRA10AC1 FUT9 FYCO1 GABARAP GABPB2 GADD45B GARIN1A GARRE1 GCC2 GCOM1 GDI2 GDPD5 GFI1B GIPR GJC2 GLE1 GLIS2 GLRX GLYCTK GMCL1 GNAL GNB5 GNG7 GNPNAT1 GOLGA6A GOLGA6C GOLGA6D GOLGA7B GPATCH4 GPER1 GPR156 GPR63 GPRASP2 GRIN2A GRIN3A GRM1 GSK3B GUCY1A2 HABP4 HDAC4 HDAC8 HDLBP HECTD4 HGS HIVEP3 HMGN1 HMGN2 HOOK3 HOXA1 HOXB5 HSD11B1L HTRA4 HUNK IBA57 IFFO2 IKBKG IL17RA IL21R ILF3 INO80D INTS9 IQCC IQSEC2 IREB2 IRF2BP2 IRF6 IRGQ ISY1-RAB43 ITGA10 ITGA11 ITGA8 ITIH5 ITPK1 ITPKB ITPRIP IZUMO4 JAKMIP3 JDP2 KATNIP KBTBD11 KCNB1 KCND1 KCNE4 KCNH1 KCNH5 KCNH8 KCNJ8 KCNJ9 KCNK10 KCNK17 KDM2A KIAA1755 KIF13B KIF18B KIF24 KLF12 KLF6 KLHDC10 KLHDC7A KLHL3 KLHL34 KLHL42 KLLN KLRG2 KY L3MBTL2 LAIR1 LARS2 LASP1 LAT LDLRAD2 LDLRAD4 LENG8 LGR4 LIMD2 LIMK1 LIMK2 LIN28A LIPG LLGL1 LMAN2L LMOD1 LRP8 LRPAP1 LRRC51 LRRK1 LY6H LY9 LYRM4 LZTR1 LZTS1 MAB21L3 MAG MAGIX MAP3K1 MAP3K2 MAP3K9 MAP4K5 MAPK12 MARK2 MARK4 MAST3 MAVS MBD1 MBNL1 MBNL3 MCRS1 MDGA2 MECP2 MED1 MED13 MED22 MEGF9 METTL1 MFN1 MFN2 MFSD2A MGAT5 MGRN1 MICAL2 MIEF1 MIER3 MISP MLEC MLLT6 MMGT1 MOB3C MOCS1 MPI MPZL1 MRC2 MRI1 MRPS27 MS4A7 MSANTD2 MSRB3 MSTO1 MTFP1 MTFR1L MTHFR MTMR3 MTR MX1 MYLK MYO10 MYOM3 MYSM1 N4BP2 N4BP3 NAGLU NANOS1 NCALD NCBP2 NCK1 NCS1 NDST1 NECAB1 NEDD9 NELFB NF2 NFAM1 NFASC NFATC2 NFATC3 NFE2L2 NFIA NGB NGDN NGFR NICN1 NIF3L1 NKIRAS2 NLGN3 NLN NMUR1 NOP16 NPHP3 NPR3 NR1H2 NRG1 NRG2 NTN1 NTN4 NTRK2 NTSR1 NUDCD3 NVL NXF1 NXPE3 OLFM1 OLFML2A OLIG2 ONECUT2 OPA3 OPHN1 ORAI2 OSTM1 OTUD1 OVOL1 OXNAD1 P2RY8 PA2G4 PACSIN1 PACSIN2 PAFAH1B1 PAFAH1B2 PALD1 PANK2 PARP8 PCDH12 PCDH20 PCDH7 PCMTD2 PCSK6 PCYT1B PDCL PDF PDK3 PDLIM4 PDPK1 PDXDC1 PDXK PEX11G PEX12 PEX26 PGAP3 PGBD5 PGM5 PGP PHACTR2 PHAF1 PHF13 PHF19 PHF2 PHF21A PHIP PHYHIP PI4K2A PIANP PIK3R1 PIK3R2 PIN4 PIP4K2B PITPNM3 PKIG PLA2G4C PLAGL2 PLCB1 PLCG2 PLD1 PLEKHA8 PLEKHF1 PLEKHG4B PLEKHG5 PLEKHM1 PLEKHM3 PLEKHO2 PLS1 PLXNA2 PMPCA PNMA3 PNP POFUT2 POGZ POLDIP3 POLM POLR2F POLR2M POM121 POMGNT1 PPIE PPIP5K2 PPM1M PPP1R16B PPP1R3B PPP1R9A PPP1R9B PPP3CB PPP3R1 PPP6R2 PRADC1 PREX1 PRKAA2 PRKX PRLR PRORP PROX1 PRPF40A PRR12 PRRG2 PRX PSD2 PSRC1 PTCD1 PTGIS PTPDC1 PTPRB PXMP4 QSOX2 RAB11FIP3 RAB15 RAB18 RAB21 RAB35 RAB3B RAB3IP RAB43 RABL3 RAD51 RALGPS2 RANBP10 RAP1GAP2 RAP2A RAPGEF1 RAPGEF2 RAPGEF6 RARA RASGEF1C RASGRP3 RASL12 RASSF2 RBFOX2 RBM12 RBM20 RBM41 RBMS1 RBPMS RCN2 REXO4 RFX3 RGMB RGPD5 RGPD6 RGPD8 RGS16 RHBDL3 RHCG RHEBL1 RHOA RICTOR RIMKLA RIT2 RMND5A RND2 RNF121 RNF157 RNF168 RNF169 RNF187 RNF19A RNF20 RNF213 RNF43 RNF44 RNMT ROM1 RPL34 RPL3L RPS19BP1 RPS24 RPTOR RREB1 RUNX3 RUSC2 RWDD2B SACK1H SACM1L SAMD12 SANBR SAPCD2 SCAMP5 SCFD2 SCNN1G SCRN2 SDK2 SEC22C SEC24C SEMA6A SEMA6C SEMA7A SENP2 SEPTIN11 SEPTIN6 SERTAD2 SESN1 SESN2 SEZ6 SFMBT1 SFT2D3 SFXN1 SGCD SH3TC2 SHB SHC3 SHISA6 SHOX SIN3A SIN3B SKA1 SKA3 SKIDA1 SLC12A5 SLC12A7 SLC1A4 SLC25A11 SLC25A25 SLC2A10 SLC35B1 SLC38A12 SLC39A10 SLC39A8 SLC45A4 SLC6A13 SLC6A16 SLC6A17 SLC8B1 SLCO2B1 SLIT3 SLK SLX4IP SMAD3 SMAGP SMARCC1 SMARCC2 SMARCD2 SMC1A SMCR8 SMG7 SMG8 SMOC2 SMPD1 SMU1 SMURF1 SMYD5 SNAP29 SNPH SNTA1 SNX20 SNX21 SNX27 SNX29 SNX6 SOCS3 SOHLH1 SORT1 SOX11 SOX21 SP8 SPATA2 SPECC1 SPEG SPPL2A SPPL3 SPRY3 SPTB SRC SRGAP2 SRMS SRPK2 SRRM3 SRSF1 SSBP3 ST3GAL2 ST8SIA2 STAC2 STAC3 STC2 STEAP2 STEAP4 STIP1 STK32B STK35 STK4 STMN2 STOX2 STPG1 STRIP2 STX12 SURF6 SUV39H1 SV2B SV2C SVOP SYNJ1 SYNRG SYT12 SZRD1 TAB2 TAB3 TAFA2 TANGO6 TBC1D14 TBC1D16 TBC1D22A TBC1D24 TBC1D2B TBPL2 TCF19 TEF TENM4 TET3 TEX19 TEX2 TFAP2A THRA TK2 TLN2 TM7SF3 TMBIM1 TMC6 TMEM120B TMEM123 TMEM164 TMEM170B TMEM178B TMEM183A TMEM200B TMEM219 TMEM220 TMEM222 TMEM259 TMEM86A TMPRSS4 TMTC2 TNIP1 TNS3 TOMM34 TOMM40L TOR1AIP2 TOR2A TPMT TRABD2B TRAF3 TRAFD1 TRDMT1 TREML2 TRIM25 TRIM44 TRIM62 TRIM66 TRMT5 TRPM7 TRPV3 TRUB2 TSC22D1 TSPAN17 TSPAN9 TSSK6 TTC7A TTPAL TUBA8 TWIST1 TXNL4B TYSND1 TYW5 UAP1 UBE2D3 UBL4A UBR7 UCK2 UFM1 UGCG UNC119 UNC13A URB2 URM1 USP12 USP22 USP30 USP37 USP46 UTP23 VAMP1 VAPB VAT1 VENTX VPS26A VPS37C VPS53 VRTN WDR27 WDR37 WDR82 WIPF1 WIPI2 WNT4 WNT7B WNT9B XAF1 XPO4 XPO5 XPO6 XRCC3 XRN2 YPEL1 ZBTB26 ZBTB4 ZBTB47 ZBTB7A ZBTB8A ZBTB8B ZC3H12B ZC3H18 ZC3H6 ZC3H7B ZC3HAV1 ZCCHC17 ZDHHC15 ZEB2 ZFAND3 ZFHX4 ZFP36 ZFYVE27 ZMYND11 ZNF189 ZNF276 ZNF280B ZNF324B ZNF395 ZNF423 ZNF483 ZNF490 ZNF497 ZNF512 ZNF514 ZNF587 ZNF609 ZNF623 ZNF653 ZNF71 ZNF710 ZNF736 ZNF747 ZNF780A ZNF782 ZNF865
Column: supp_gr.276898.122_Supplemental_Tables_S1_to_S35.xlsx-Supplemental_Table_S34-ensembl_gene_id
Caption: Supplemental Material

Paper: PMC9712626 (part 4 of 4)
